Source: Rummagene, which extracts columns of genes from supplementary tables. Genes are given as human symbols even where the study used another organism, and not in the table's order.

Genes (1921): MPZL1, CDC25A, APC, FPGT, ROBO2, RNF8, SH3KBP1, ACO2, CLCN3, SLC2A13, CNOT6L, FBXW7, SEC63, TRIM27, MTX1, AFAP1, ZZZ3, GPR6, CDC42SE1, DDAH1, TNPO2, CASK, C6orf120, TRPC5, PCDH19, TBP, PHF20L1, MSANTD2, DMPK, RBM5, ZNF24, DIP2A, DGKH, GLIS2, QKI, TM4SF1, DPY19L4, ZDHHC21, PAX6, CAND1, BRWD3, TRIB2, SH3PXD2B, PPP4R2, TRIM26, SLC1A2, NRP1, TXLNG, ZC3H6, DDX17, MS4A1, CPEB1, ATP6V0C, TAGLN2, ANO4, C9orf40, CPED1, BMI1, NSD3, PGAM1, MAP3K13, NR3C1, SLC25A30, ASH2L, NCOA3, MOSPD1, RCAN2, MEIOC, TCF7L2, HDGFL3, CSTA, CDK6, ATP11C, TSPYL4, KLK10, AJUBA, SF3B3, PPP6R1, TBC1D15, PDE5A, KCTD13, ZNF185, VGLL3, HECW2, ASAP2, RAB22A, CYP2U1, MIER1, BCAT1, CCDC59, PKHD1, NAALADL2, CDKN2B, RCOR3, ELOVL5, IGF1R, WBP1L, GIT1, CD28, CEACAM1, MAP3K3, HNRNPU, LCOR, NET1, SFPQ, WDR33, NME1-NME2, LETM1, BEND4, PABPC1L2B, YWHAZ, INTS2, RERE, MAPK1, SNX13, DDX5, TERF2, SFXN1, MIP, GABPA, RHOT1, RAB6A, CYB561D1, TSPAN4, TARBP2, BMAL1, FOXP1, PCDH10, ARF6, DLD, ANP32B, PARVA, ZXDB, MAGI1, GXYLT1, FCHSD2, G6PD, SRI, UBE2D2, PLEKHM1, LILRA6, HP1BP3, PPP2R3A, DNAJB1, PIK3IP1, ANKIB1, GNB1, NXT2, GJC1, ZNF865, MAP3K1, RPL15, KIF3C, GCSAML, JARID2, ARL8B, EED, RAPGEF2, STUM, RABEPK, HIPK3, GRIN2A, NIPBL, RIMOC1, PCSK6, TPD52L3, NSF, TENM3, ZMYND11, ATP6V1A, ZNF264, FAM3C, HLTF, GNPDA2, RBM33, SLC45A4, IL22RA2, ASRGL1, PHC2, MC2R, SREK1, AGO1, G2E3, SEC61A1, NFASC, SLAIN2, RASA1, AKR1C3, ASXL1, NOC3L, KCND3, PTBP3, NAV1, TRAPPC14, MAPRE1, HMGA2, NCOA1, WIPF2, SETBP1, ZDHHC17, ARFIP1, DNAJB6, SCN3A, TCIM, FN1, RPE, MAN1C1, STK32B, GSK3A, PRDM16, GAS2L1, PPM1F, TRRAP, FAM91A1, LYST, NLN, NFAT5, RP2, COL19A1, CDK9, LIFR, KAT6A, CSNK1G3, GCLC, METTL9, GABBR2, PRR3, SLC25A1, RAB43, ZEB2, PWWP3B, HSPE1, DNAJC13, ZFHX3, WT1, PTPRK, CHSY1, ZC2HC1C, SLC31A1, METTL23, ZNF226, MYO6, THBS1, PTAR1, CBX6, NFATC2, HMGCR, MAPKBP1, INPP5F, SEH1L, SPRED1, EMX2, ABHD2, CEP44, SERPINB9, ZBTB6, NPR3, PPP2R1B, TBC1D10A, ARHGAP21, MT1H, DCSTAMP, DVL3, MAPK3, FOSB, PLEKHB1, RSBN1L, SH3BGRL3, VEGFA, TEX30, ADAMTS5, SOBP, UNC50, PTPRS, FGF17, SHTN1, NUP58, SEMA4G, USP48, VAMP2, PASK, BMP3, MTPN, ARL10, GALNT10, CASKIN2, GAREM1, SHANK2, KLHL29, AFF4, RORA, SPIN4, CCNG2, BTN1A1, ATP2B4, PRKCE, PPP1R36, WNT3, C6orf89, ARFGEF1, ZFP14, ITK, LHFPL3, PRRC1, BCL2L2, ISY1-RAB43, DDT, SRXN1, NRN1, GEN1, GAN, ZNF236, PHC3, ATP6V1B2, ANP32E, ZNF644, EDN1, PXYLP1, GALNT15, FAM107B, PARM1, MEIS1, FNIP1, SLC67A2, MMD, FRS2, PDCD10, GATAD2A, PICALM, ITSN1, CDC42BPA, HSP90B1, PIGF, ANK1, ST6GALNAC3, SLCO3A1, STC2, CYP4B1, SLC7A11, ZNF652, PRCP, HDAC4, TRIM31, ZNF292, AP2B1, CLDN12, GYPE, SENP6, TGFBRAP1, HNRNPA1L2, FAM120A, SIRPA, ARF1, PRKCI, SHPK, PLEKHG2, MECOM, MAP4K3, NRCAM, SPTLC1, SLAMF8, OAT, BRF2, RASSF8, CERT1, PTPN1, VGLL4, HMGN3, IL15RA, ADCY1, ZNF516, DICER1, CLN5, FRMD4B, ZBTB5, GPR158, PITPNC1, PFN2, ITSN2, SAMSN1, TSPOAP1, CARF, CDKL3, UBN1, ZMYND8, SMAD5, PRICKLE2, ENSA, CALM2, CERKL, UBXN2B, SS18, FZD1, FAM168B, DYNC2LI1, LASP1, KMT5B, KMT2C, NGFR, SMAD3, KCNJ2, SYT1, MPLKIP, ATXN7L1, MAP4K2, NAMPT, NAP1L5, ARHGAP5, CAAP1, CALM1, ANKRD13C, ADAMTS6, RPRD1A, FZD4, PTGR3, TRMT5, OTUB2, SESTD1, ARNT, ICE2, CARMIL1, SSX2IP, TICRR, CXCR4, BCL11A, RNF44, JPH2, NEDD9, FERMT2, RPA1, SAMTOR, HACE1, SAR1A, UTRN, SAT1, ALG1, TRPS1, FBXW11, RAP1A, SYT15, KCNMB2, ANKRD13A, RBMXL1, SLC17A6, ELN, WASHC4, PIM1, KDM5C, ADSS2, CYLD, VPS26A, DLG4, RBM12, ELMO1, PSKH1, LRRC8B, DMRT2, PTPRF, WDR48, ADAM12, POPDC2, PAPSS2, GNRHR, SCD, KIF1B, SOD1, FNDC3A, ZNHIT6, GPR85, ELOVL6, MRO, KIF1A, C1GALT1, SLC25A25, PAPOLG, CDC25C, PCDH17, SFRP1, SNAI2, ATG5, NAB1, NRARP, LIMCH1, OSBPL9, LRAT, CACNA1C, MSRB3, PIP4P1, OSTF1, MAP3K2, GPBAR1, ZNF202, ZNF609, CBX3, PIKFYVE, NALCN, STK3, ATRNL1, PRLR, EPB41L2, PWWP2A, DNAJC6, VAMP4, DOCK10, PPP1R12A, SBF2, ASXL2, EYA3, PPP2CA, ALG2, PPM1G, MET, SHB, KLHL31, DST, AP3D1, TBC1D20, ERLIN1, SPATS2L, CAVIN2, PKD2, SLC25A36, CYP11B1, ZDHHC14, HPS4, ZNF146, SCAF11, KIF3B, HDAC2, ABL2, GAD2, TNPO1, SNTB2, DOLPP1, DLC1, HMBOX1, CBL, NOTCH3, ARL5A, ADPRHL1, HELZ, CRK, NDST1, SH3GLB1, METTL21A, TRMT9B, PDE4D, SLC9A8, VEZF1, POLR2M, PANK3, PLAG1, EMP1, BNC2, TIGD6, SPRING1, MINK1, PLEKHG1, INMT, FGD4, SHROOM3, EXOC8, AP1S1, CTDSPL2, OXR1, NPAP1, CRIM1, GLCE, REEP5, ADAR, RAB2B, TEAD1, PABPC4L, MFAP3L, OBSL1, RSBN1, MAP1A, JTB, PAX7, ADGRA3, LTN1, HNRNPK, MERTK, KIF2A, KLHDC7A, TOX3, GLYR1, NPTX1, PLEKHA7, PHAX, ZBTB7B, ZNF474, SLC10A7, PRR13, AGPAT1, CCDC6, STK35, TMEM132D, ZIC4, NUDT21, SLC30A7, BOLL, MAP6, SMAD1, SLC5A3, BNIP3L, FBXO28, FXYD3, SFRP2, CITED2, REV3L, SSBP2, LRRC59, TCF4, AKAP5, MED13L, CALN1, SLC44A2, LACTB, COIL, GNPTAB, LUC7L3, EVA1C, TNRC6B, RGS3, SLC25A19, IL6ST, FNIP2, ADCK1, ANO1, RIMS4, RAB8B, MARK1, WIZ, TNRC6A, SERPINB5, SLC25A22, NEDD4, IP6K2, SKIC8, ETV1, VHL, ITGB3, PHKG2, GAK, C3orf70, NICN1, FILIP1L, ANKRD50, RNF141, GLI3, SATB2, SLC4A8, MRTFA, GREM1, NDRG1, ZNF548, UNC119B, CCDC170, UBE2QL1, KCNE1, CTBP1, MNT, UBE2J1, MKRN1, PPP2R5A, MMRN1, YTHDC2, IGF2BP3, MCAT, SCML1, RRBP1, RNF213, MYO15A, SPOCK1, SMYD4, TLE4, CSNK1G1, SLC24A4, HS3ST3B1, DUSP5, FSTL1, MEX3C, BMPR1B, BSCL2, CRISPLD2, RUMY1, PRKACB, NR4A2, MKX, CDC50A, KMT2E, EIF1AD, ANKRD29, NELFCD, EFNB2, ZNF8, SOX5, THAP12, CAPN15, EPB41L4A, FOXN3, PPARGC1A, MR1, ZFYVE26, CD47, TRIM41, RFFL, ACVR2B, TRIM44, CTTNBP2NL, ARK2C, RAB3GAP1, SLC6A15, IFT38, VMP1, TIGIT, NDFIP1, ISL2, CA8, CHML, CNTNAP1, ZMAT3, DTNA, UBP1, PFDN1, DCAF7, TK2, ENKUR, OSBPL8, CD244, MGAT5, LRP1, CDK17, TPM4, LRRK1, ARPP19, PSEN1, PPP1R3B, SLC39A9, NADK, WDR1, PLEKHA1, HIVEP2, G3BP2, GSDME, ARHGEF18, HNRNPA3, PAIP1, ADGRL2, KBTBD3, TRIM2, TDG, DIPK1A, HSPBAP1, DNAI4, BRI3BP, TBX18, GALNT7, SACK1A, ZNF547, HOXB4, AXL, NRAS, MYO9A, TMT1A, DLG1, LRRC57, PAX9, ECM2, NFATC3, USP15, ABCA13, ZBTB8A, ACADSB, PCARE, SAFB2, PPARG, PIK3R1, TBKBP1, MICB, GDF6, GNPNAT1, CSMD1, API5, ACTR6, ORC6, ASZ1, CSH2, ARRDC3, RTL9, HECTD4, TLK1, HAUS3, ANXA2, SHLD2, FZD7, SLC7A2, PDCD4, KANK1, AMOT, SEC23B, C9orf152, ZNF281, DPYSL2, C8orf33, ZFHX4, SLC30A9, MED13, SH3BGRL, LPP, SKIDA1, RAB11FIP1, UBE2R2, ATG13, TRHDE, LYPD3, CRX, DTNB, HS2ST1, SPRN, KDELR2, FBXO21, COG5, EGFR, TMEM178A, ARPC1A, BIRC6, LMBR1, TRIP11, MLLT3, CAV2, TENT4B, BAAT, EDA, PTPRA, NCBP1, MYEF2, SLC25A53, TNK2, SLC4A4, C2CD5, TET1, SANBR, GALNT4, NUS1, SLC7A6, PDRG1, FBLN2, MLEC, GPAM, AMACR, PI15, AP1S3, WWTR1, NEUROD1, ATXN1, WWC1, ACTN1, ETS1, PRKCB, DNAJC5, EBAG9, PABPN1, STARD7, PGD, ZNF490, TEX2, LRATD1, CAPRIN1, SEM1, ZNF365, CHST11, TMEM151A, ACTB, SRRM4, FIGN, PEA15, TMOD3, OTX2, CAP1, CD164, THRB, COX18, CD2AP, SLC35B4, MON2, PTPRT, PAQR5, MCC, MRTFB, INTS6, MMP8, STIM1, CTNND2, AGO3, WIPF1, NAV3, SMARCA4, MYO1E, SUPT16H, RTN3, GLCCI1, LCORL, NAA15, KLHL28, DRP2, KCNIP3, BACH2, SRSF3, KMT2A, SUSD1, IFT52, PBX1, PLPPR4, SETD5, PCDH9, IPO9, TIPE2, NDFIP2, TMEM47, ETNK1, IPMK, PIAS3, CPSF6, SLC8A2, SYNCRIP, G3BP1, ZBTB4, ACTL6A, GJA1, SLC2A12, FN3K, MPZ, GRK6, PTBP1, RNF14, JUND, MICU1, SMURF2, CDK12, PPP1R12B, AGRN, VCF1, CES2, SLC11A2, FYB1, CCND1, SEC22C, PHLPP2, TRANK1, GRM5, RFWD3, SYBU, BTAF1, DAZ4, CHD9, C4orf33, GOLPH3, PABPC1L2A, SLC35G1, RAD21, TJP1, RALA, DRD1, VCF2, PHLDA1, RNGTT, PAFAH1B1, SOX10, TRAPPC3, FUT3, CCNC, OAS2, ARGLU1, VSIG1, SLC35B3, RBM27, RFLNB, WAC, SLC35A3, MED31, NCAM1, E2F5, NUMB, RSPH4A, WDR72, UBE2H, ZNF26, CHM, SPHK2, PREX1, NPAS2, AFF2, PIK3C2B, PIEZO2, KDSR, CARM1, MBTD1, ZNF407, ADO, PTPRG, DKK1, PRDM10, EBPL, PKN2, CELSR3, HIF1AN, DACH1, IKBKB, TMSB4X, ACTR3, HIPK1, PALLD, ZC3HAV1, NDRG3, ZNF512, PURB, AHCYL2, SYN3, KCTD16, DYNAP, NPAS3, IPO8, ATG3, KCNJ15, OGT, LMO1, CLASP2, DHX15, NUCLEOLIN, H3-3B, MAP2, PPP1CC, ANKRD10, TIMP3, YLPM1, SLA, SNAP25, MCHR1, EPB41L5, NME2, SOX9, PLCG1, JMJD1C, ADPGK, ARID2, SRPK2, TBC1D9, EAF1, BIN3, POLA1, KDM5D, CALU, DGLUCY, SLC39A10, SUZ12, MXD4, DCAF8L1, NUFIP1, CERS2, ANXA4, DAP, PTPN4, DDX3Y, NAP1L1, POLDIP3, CEP112, EML4, CUL3, PPM1H, PAX5, SP4, MICOS10, PYGO2, POGLUT1, ITGB1BP1, ASH1L, DAZ2, PTPN2, XPO6, PGAP1, SMAD4, PPP1R9A, RALGAPA1, CCND2, ALDH4A1, CMPK1, ABI2, PHF24, TMTC3, NTRK2, HOXB9, ARHGDIA, FMNL2, XPNPEP3, CARD8, EPC1, PLTP, RHPN2, MAN1A1, TWSG1, KDM2B, TMEM120B, CPSF7, TACR1, NSD1, HOOK1, ATXN2L, ITCH, TYW3, CA12, NR1H3, DIO2, CLEC5A, FBXL20, SH3D19, ZNF780A, ZNF280C, WDR6, TNIK, EPB41L4B, SLC6A9, RPS6KA5, DDX3X, TMEM259, PGM5, SNX3, TDP1, BDNF, PLAGL2, CCDC141, NUCKS1, SERP1, DGKE, VAPA, ZNF512B, LYZ, SUSD6, PKLR, MIPOL1, CLOCK, BLTP3B, NKAPD1, KHNYN, TNKS2, WASL, AARS1, HMGN1, C2orf69, RAB1B, MCTP1, PGR, GPR3, GNE, RRAGC, TMEM35A, TPK1, ABCC5, UTP25, PUM2, ZFP36L2, PIK3R3, DDHD1, HIC2, CHD2, TRIO, MYT1L, IDH3A, CPA4, DAZ3, CREM, NOL4L, PTGS1, ANKS1B, MINDY2, NALF1, HIGD1A, VPS45, ARFGEF2, GNAQ, KCNA5, DGKG, CREB3L2, HYCC1, CREB1, SAMD8, EYA4, BHLHE22, TENM1, RAE1, ONECUT2, TM2D2, TMEM254, RAP1B, RARB, HMGXB4, ATRN, MAP4, NKTR, VTI1A, CXCL6, GK5, HTR4, HOOK3, MARCKS, CLTC, ADD1, STK4, CREB3L1, H3-3A, SC5D, STAP1, TIMM10B, NISCH, OXCT1, DOCK4, BCLAF1, KCNMA1, NUP188, KRAS, DCP2, RRAGD, DNM3, SLC38A7, C1RL, RBMX, LIX1, CYFIP2, NRXN1, DGKB, SGCD, AGO2, ZNF33A, GDAP1L1, SMAP1, PLEK, BCL2, FUBP1, CDC42, RNF157, CORO1C, FBP1, SP1, CLCN5, ARHGAP31, ZNF326, ZNF827, FBXL14, ACVR2A, SLC6A6, SOWAHC, NINJ1, MAN1A2, COL4A4, TMEM168, MAF, MOB3B, AZIN1, PTPRD, TMEM243, SLC44A1, POLR2K, ZNF800, CDON, NR4A3, PHLPP1, PDIK1L, MICAL3, FKBP5, RB1CC1, ANXA13, ABHD6, ACER2, ZFP36L1, STX6, SULF1, VAMP1, PARN, ENTPD1, HSD17B11, EPPIN, TLR4, CNTNAP2, PLPP3, TGIF2, AADACL4, SLC8A1, PLEKHB2, KALRN, GRK3, MOG, TMCC1, RAI1, ALCAM, CREB5, JOSD1, SP2, CYB5B, NCOR2, DLG5, KLF13, GTF2B, EEIG1, EIF2S3, PLXNA4, KLK13, COL25A1, GIMAP6, EPB41L1, ZNF248, NALF2, OLFML2A, ZNF217, FNDC3B, SLC37A3, OSBP, COG3, ANKRD23, BMP1, ABCB7, PFKFB2, ENTPD7, SMAD2, PPP4R3B, TBC1D8B, UHMK1, TRA2B, SH3TC2, RGS7, CCP110, UBE4A, RYBP, KANK4, KIAA0040, NRP2, TTPAL, HS6ST2, RSPO3, APLN, BCKDHB, COMMD8, NMT1, PRKD3, TOMM70, CEP41, KCTD10, ZNF740, TGFBR3, ZNF592, AIF1L, ZNF597, GSAP, KIF5C, AHR, MPP7, SLC12A2, ELF1, YY1, PRR14L, HEYL, CAGE1, SOS1, UST, SWAP70, SMARCB1, IGF1, DDX55, B4GALT1, ARPC3, OTUD5, TOX, PHIP, AMMECR1L, CCNG1, ZNF250, GABRP, CTBP2, GADL1, S100A7A, WIPI2, SERPINB8, ATXN1L, ILF3, ARIH1, RNF40, SPRTN, ARHGEF2, DAG1, CRTAP, ARID4B, LAMC2, SMARCAD1, ADAM10, EIF1AX, AP1B1, POTEM, BCO1, PDGFA, TMTC1, CNN3, GMFB, DNAJB14, EIF4E, SRC, SRGAP3, TENT5D, SMG1, RIT2, RAB11FIP2, SELENOT, MED1, TMEM68, NETO2, ARHGEF12, SLC16A2, STRBP, MAGI2, RETREG2, CCDC146, ATG14, WDR12, LCLAT1, CPLX2, ZNF260, FNBP1L, SIDT2, RUMY2, BSDC1, SEMA5A, ARHGAP32, LIN7C, PPIB, CDK14, PRDM1, MYO18A, SLC23A2, IRS2, NOTCH2, PWP1, ANKRD34B, XAF1, FRAS1, MXD1, TMOD2, TWF1, CHL1, YRDC, RALGAPB, DENND1B, STAG2, RNF111, DDX18, ACACA, ENGASE, CSF1, NXPH1, ZBTB38, NHSL3, LRCH1, POU3F2, ZNF280D, CLASP1, CYP4X1, KLC2, SLC6A20, DPH1, OTX1, L3MBTL4, ID4, S100PBP, AFF1, SSR1, CROT, POLR3G, BACH1, PTPN9, BTRC, PEX2, ZNF580, GABRA4, PNP, WNK3, DAAM1, MIMS2, IL1R1, CNTLN, SH3GL1, TENT5C, BSN, HSPD1, SHPRH, ARHGAP18, HGF, MFRP, ESR1, COL4A3, FRK, TBX3, ARF4, GOSR1, TCEAL9, MATR3, VAT1, ACAP2, INPPL1, SLC38A2, NECAB1, ASPH, SLC71A1, NSD2, SLC25A17, HAND2, POC1B-GALNT4, PDE7A, MTHFR, RAB3IP, GLS, SNX2, C5orf22, HHLA2, TDRD1, ZBTB39, BCL7A, ACVR1, CAPN5, LAMP2, DCAF12L1, ZC3H7B, AKAP12, LZTFL1, CHD7, CNOT1, NCK2, ADGRA2, RAB5A, STAM2, AK2, NECTIN2, SCN2A, JCAD, ARHGAP20, AP1S2, TECPR2, TENT2, CALHM4, ST8SIA2, FBXO22, KHSRP, HIVEP3, AMOTL2, STXBP4, ATXN2, IGFBP5, ANKRD6, CEBPZ, PML, ZIC1, FERRY3, CXCL11, LSM14A, MT1G, DESI2, SEMA6D, SPEG, DYRK1A, HNF4A, TAOK3, SCP2, ATP1B4, PER3, FGF14, SMARCC1, ANKMY2, NT5C2, FAIM, FAM20B, WDFY1, EML3, ITGA2, OSBPL7, RASL10B, MAB21L1, TRAK1, TTC3, IL10, ERMP1, HACD3, NMT2, SYNJ2, NRIP1, ATP6V0A1, RUNX1, LEF1, ZKSCAN8, RNF145, SLC16A3, ABCC10, WBP2, MEA1, NIN, MARCKSL1, CTCFL, MOB3C, TFEC, NDEL1, PHF11, CREBL2, EIF5, SLC35F1, CTTN, DIMT1, MMD2, PDE12, CWC15, RABGAP1L, TSPAN9, FOXN2, RNF38, PCDHB13, KCND2, TLK2, YPEL2, SLC29A3, SLC16A6, PTMA, PBRM1, SGIP1, ZBTB41, PIRT, KLF4, PEX26, BRWD1, IMPACT, TMEM106B, TFPI, MTSS1, APPBP2, INTS6L, ELF3, USP33, RELCH, TMEM135, BMF, IL33, HELZ2, SLC38A3, RNF138, MIEF1, WFDC1, FAM168A, CCL2, CEP170, LMAN1, DLG2, LRRC8A, BET1, MTMR12, TRIM55, PPTC7, NETO1, TTC39C, MAX, SMG7, ERBB4, UPRT, OSGIN2, RAD54B, ARG2, EIF4E3, ZC3H14, ABCE1, UBQLN1, SF1, SHROOM4, MGAT4A, ZBTB10, ZNF148, RICTOR, ABHD3, FAF2, COL6A3, SEC62, SLC41A1, LRP8, EEIG2, PARP11, CCSAP, TAF1B, LRCH2, IL1RAP, SRSF9, NEDD4L, YTHDC1, LHX9, TAL1, FUBP3, SPTLC2, ATP6V1C1, TPPP, CRTC1, YTHDF3, CKAP2, ZNF785, TTR, PURG, SNX25, PHF6, TKT, ZFPM2, PTPRC, MTUS1, CELF2, KTN1, RCC1, GPATCH2L, TNS3, CCDC149, SMIM14, ABCA1, AMPH, INSM1, MTMR4, TRIM21, GPR137C, HNRNPA1, RTN4IP1, FUT9, EDEM3, ZNF654, TBC1D5, EID1, SPTLC3, PDS5A, CRACD, YWHAQ, FOXP2, ZNF398, PSIP1, ROR1, H3-5, EPHA7, MYO5A, KAT6B, SDCBP, PPP2R2B, CORO1B, VASP, HCN1, ENC1, USF3, PAX3, PRDM2, NUDT11, FGD6, SLC15A2, PITPNA, SYF2, EPHB1, SDC2, MECP2, OTUD1, ATP7A, DCLK3, SGK1, SPTBN1, KIRREL1, TLE1, UBR5, BCL2L1, STEAP2, TMX1, ARCN1, ERC1, PDCD2, NTNG1, AKAP11, NANP, PALS1, ANKRD17, WASF2, KNOP1, RBM47, OTUD4, RNF19A, RIMS1, WBP4, PLEKHO2, CAMSAP2, ADAMTSL3, SEC22B, LETMD1, MBLAC2, ARF3, U2SURP, KIF21B, EFNA5, USP31, BAG4, FKTN, WEE1, ARL3, UFM1, TGM3, ORAI3, FSIP1, PDXK, SYAP1, STX12, SORL1, NBN, DYRK2, STK39, RBFOX1, BCLAF3, SPIDR, AFF3, ZBTB21, C17orf78, PIP4K2B, SAMD10, DOCK9, GRIA3, ZNF451, FBXO33, BCL11B, EEF1AKMT1, ATF2, DPYD, PEAK1, ANTXR1, DGKZ, SUMO2, MEOX2, MYLK, NCKAP1, AGPS, KLHL42, CWF19L2, PALM2AKAP2, GPD2, HAS3, ARHGEF3, KCTD3, MT1F, DIXDC1, ZNF586, ELOF1, SNED1, GCH1, CACNB2, KLHL5, TMED5, GNA12, KRT77, BPNT1, TEF, CHD6, PIK3C2A, RTKN2, AMT, RTCB, BICD1, PCDHA9, FOXK1, ARHGAP6, LARP4, TAB3, FLI1, RBM7, TFE3, LARP1B, MYOCD, NBEA, MED14, NUP50, SRSF1, ZFP91, SCFD1, RAB18, SIKE1, AP1G1, EHMT2, MAL2, TGIF1, KLHL15, SGSH, CPN2, ANKRD52, PGM2, GABRA1, SRGAP2, BLCAP, QSER1, LIPI, SH3GL3, GNAI3, ERC2, ZBTB11, TPM3, CAPZA1, RAPH1, UBN2, SYNJ1, MYCBP, DTD2, BCL2L11, NEXMIF, NSL1, SRSF7, BUB3, LDAH, MRAS, TTC7B, YES1, POGK, CDK4, IFT20, TCF20, IKZF2, SOX6
Column: DataSheet_1.xlsx-UpregulatedAllvsControl-Generated_at_2019_06_05_18_36_57
Caption: Click here for additional data file

Paper: PMC6748029 (part 6 of 6)
